Gene lists read by software from the paper's tables and supplementary files (Rummagene). Names were converted to human gene symbols, whatever the organism studied; row order is not kept.

Genes (7): RPS13, RPS15, RPS16, RPS17, RPS18, RPS19, RPS20
Column: polymers-10-00836.nxml--Number_1
Caption: The relevant parameters and the tensile test results of additional specimens are shown in **Table 5**  The relevant parameters and the tensile test results of additional specimensS21S22S23S24S25S26S27S28

Genes (7): RPS21, RPS23, RPS24, RPS25, RPS26, RPS27, RPS28
Column: polymers-10-00836.nxml--Number

Paper: PMC6403651
